Gene lists read by software from the paper's tables and supplementary files (Rummagene). Names were converted to human gene symbols, whatever the organism studied; row order is not kept.

Genes (224): PRKCD, PTCH1, TNN, MKI67, RPL37, MACROH2A1, ORMDL2, C14orf93, SHC3, RPS8, NUSAP1, RHOC, TMX4, SNX1, ARAF, YIPF1, TRPV2, RPLP2, AP2B1, ANKRD6, EEIG1, XPNPEP2, IFI30, S100A2, GSX1, PLAUR, QTMAN, KRT14, FYN, FCGR1A, ALDOA, ARHGAP19, PDHB, ABHD2, HSPA9, MYT1, NRF1, ADGRL2, CTSB, EIF4G1, DSC3, LCMT2, PDGFA, TANK, TP63, FICD, GMPPB, ADAP2, HOXA9, PPP2CA, TOPORS, PTBP3, ZNF14, SHROOM2, UBE2K, PGAP6, SOCS5, SYNM, NIPSNAP3B, ZFP36L2, BABAM1, AP1G1, TUSC2, GOLGA1, DHFR, HOXA5, PROM1, PSMA5, MGAT2, DHX30, HLA-C, CDC50B, SELENOT, TCTA, NAP1L1, MMP11, MICB, FRZB, TIMP1, RPS29, RAB31, LAPTM5, MEF2D, GRAMD2B, PDZRN3, SLC29A1, GPM6B, SPRY2, STC1, COL4A1, SERPINA1, UBE2E3, UQCRC1, NLK, KIT, RPL17, TGFBI, GRINA, RPL5, RPL7, WDR1, WASF3, PRDX1, ANXA3, GATA6, MID1, PLAGL1, TMEM208, OLR1, FLNB, ASB1, CDC20, HLA-G, SHMT2, ZSCAN26, MYDGF, NINJ1, RPL22, RAB8A, PDIA3, KRT17, NDRG2, C5AR1, CA12, SAR1B, PSMB9, EEF1G, KANK1, JMJD1C, CDKN1C, ATP6V0B, RPS25, SUMO3, PRC1, GRB2, ITPK1, UBE2D2, MRPL34, LGALS9, CD163, IGFBP5, AHCYL1, SOX9, LSM4, ELF5, MAPKAPK2, RPL18, TCF7L2, SQOR, AK1, REEP5, SNX16, TRIM29, PER3, SLC18A2, TWF2, SMC4, PLAAT4, DST, AMY1A, ARF4, SATB1, FCER1G, HSPA4, HPN, EIF3L, SCML2, CDC14B, HMOX1, TFAP2B, ABHD14A, C2, PKM, RPL4, HLA-B, C1QB, RBMS1, PCYT1A, PCLAF, PRKD3, IL17RC, COPE, PFKL, C1QA, ACP5, TAT, ANXA8, CELF1, RPS9, SFRP1, RRM2, GPX1, SPCS1, GDPD5, BLOC1S1, KRT6B, GTF2I, SH3GLB1, TRIM2, ARF3, SLC16A3, SIVA1, MAU2, ARPC5L, HSPA13, STXBP2, ZNF180, SPTAN1, FAM13A, GALNT3, IRF7, COL4A2, SIAH2, RPS27A, THBS1, H2AX, FOXC1, SULF1, NFASC, RPS17, DNASE2, PAK2, TGFB1, PHF3
Column: 1741-7015-4-16-S2.xls-Sheet1-Symbol
Caption: gene list of 276 genes (The annotated list of genes can be found in **additional file 2**)  Additional file 2Annotated list of 276 HRT- related genes. HRTrelated_GeneList.xls is an Excel spreadsheet containing the age-adjusted list of HRT-related genes, with links to EntrezGene and GenBank at NCBI. See SupplementaryReport.pdf for description  Click here for file

Genes (80): UBE2K, HLA-B, MGAT2, FOXC1, ATP6V0B, SAR1B, PRKD3, ZNF14, UBE2D2, GTF2I, NUSAP1, PCYT1A, TFAP2B, KRT17, FAM13A, RAB31, HSPA13, ADGRL2, IGFBP5, DHFR, IRF7, HOXA5, PKM, TGFBI, SLC29A1, SOX9, SQOR, RRM2, PDGFA, ABHD2, EEF1G, DHX30, MEF2D, PER3, TIMP1, HMOX1, TCF7L2, THBS1, PDHB, PAK2, H2AX, PSMA5, LSM4, CDKN1C, SMC4, SIAH2, MKI67, PCLAF, JMJD1C, AP2B1, RPS27A, CA12, ARF4, SIVA1, SELENOT, SNX1, TWF2, PRDX1, SERPINA1, STC1, REEP5, CELF1, RPL37, MAPKAPK2, PDIA3, GRINA, SLC16A3, RPS8, ANKRD6, LGALS9, ARAF, FLNB, PHF3, CDC14B, MACROH2A1, ITPK1, AK1, ASB1, PRKCD, TMX4
Column: 1741-7015-4-16-S3.xls-Sheet1-Symbol
Caption: found to be estrogen- and tamoxifen-responsive in the experimental data described in [27] (see **additional file 3**)  Additional file 3Annotated list of 84 genes used for cell line comparisons. HRTrelated_FoldChanges.xls is an Excel spreadsheet containing the genes that matched between the study cohort and the cell line experiments, annotated and linked to EntrezGene. See SupplementaryReport.pdf for description  Click here for file

Paper: PMC1555602
